Gene lists read by software from the paper's tables and supplementary files (Rummagene). Names were converted to human gene symbols, whatever the organism studied; row order is not kept.

Genes (15): ALDOA BMI1 CASP3 CDKN1A ENO1 GAPDH LDHA LDHB PDK1 PFKP PKM SDHA SOX2 SQSTM1 TOMM20
Column: 40478_2023_1604_MOESM1_ESM.pdf-1-Target
Caption: Cell pellets were washed in cold **1**  Additional file 1 Supplementary Figures and Tables

Genes (10): ACTB ALDOA CDKN1A CDKN2A ENO1 NES PFKP PKM SLC2A1 SOX2
Column: 40478_2023_1604_MOESM1_ESM.pdf-2-Target
Caption: Cell pellets were washed in cold **1**  Additional file 1 Supplementary Figures and Tables

Paper: PMC10327182
